Gene lists read by software from the paper's tables and supplementary files (Rummagene). Names were converted to human gene symbols, whatever the organism studied; row order is not kept.

Genes (2367): AAMDC AARSD1 AASDH AASDHPPT ABCB10 ABCB7 ABCE1 ABHD14B ABHD18 ABHD2 ABLIM1 ABRAXAS1 ACAD10 ACADM ACADSB ACAT2 ACBD6 ACKR3 ACOX2 ACSM3 ACY1 ACYP1 ADAM22 ADAMTS19 ADARB1 ADAT2 ADCK2 ADCY1 ADGRA3 ADH5 ADI1 ADIPOR2 ADISSP ADK ADORA1 ADPRHL1 ADSL AFF3 AFG2A AFG2B AGBL3 AGK AGPAT3 AGPAT5 AGTPBP1 AHCTF1 AHI1 AHRR AIF1L AIG1 AIMP1 AIRIM AK2 AKAP1 AKT2 ALCAM ALDH6A1 ALDH7A1 ALDH9A1 ALG1 ALG10B ALG6 ALG8 ALG9 ALKBH2 ALKBH8 ALMS1 AMH AMOTL1 ANAPC5 ANAPC7 ANGEL2 ANKEF1 ANKH ANKRD18A ANKRD34A ANKRD36 ANKRD36B ANKRD39 ANKRD6 ANLN ANP32E ANTXR1 ANXA2R ANXA6 AOPEP AP1AR AP1M1 AP1S2 AP3M2 AP3S2 AP4B1 APAF1 APBB2 API5 APIP APOOL APPL1 AR ARAP2 AREG ARFGEF3 ARGLU1 ARHGAP11A ARHGAP19 ARHGAP32 ARHGAP8 ARHGEF10 ARHGEF26 ARHGEF39 ARHGEF9 ARID2 ARIH2 ARK2C ARL11 ARL14EP ARL2 ARL5A ARL6 ARL6IP6 ARMC10 ARMC8 ARMCX5 ARSK ASB13 ASCL2 ASF1A ASF1B ASNS ASNSD1 ASPM ATAD2 ATAD5 ATF2 ATF6 ATG10 ATG3 ATG5 ATG7 ATL2 ATL3 ATM ATP5IF1 ATP5ME ATP5PO ATP6V1C1 ATP6V1E2 ATP8B1 ATPAF1 ATRNL1 ATRX ATXN3 ATXN7L1 AUH AURKA AURKB AZI2 B3GALNT1 B3GALNT2 B4GALT1 BACE1 BAG3 BAG5 BAHCC1 BBIP1 BBS10 BBS2 BBS7 BBX BCAT1 BCL11B BCL2 BCL9 BCLAF1 BCS1L BDH1 BDH2 BDP1 BICRAL BIRC5 BIVM BKGD BLM BLMH BLOC1S5 BLTP3B BLVRA BMPR2 BNIP1 BNIP3 BOD1 BORA BPGM BPNT1 BPTF BRCA1 BRCA2 BRCC3 BRD3OS BRI3BP BRINP3 BRIP1 BRIX1 BTBD2 BTF3L4 BUB1 BUB1B BUB3 C11orf65 C12orf43 C12orf76 C14orf93 C15orf40 C15orf61 C17orf75 C18orf54 C1GALT1C1 C1orf174 C1orf21 C1orf210 C1orf74 C21orf58 C22orf39 C2CD5 C2orf15 C2orf68 C3orf38 C4orf46 C5 C5AR2 C5orf34 C6orf141 C6orf62 C8orf33 C8orf48 C9orf152 CA12 CA8 CACNA1D CACYBP CAD CALHM6 CALM1 CALML4 CAMK1 CAND1 CAP2 CARD8 CARF CARNMT1 CASC3 CASP2 CASP8AP2 CBFA2T3 CBLL1 CBR4 CBS CBX2 CBX5 CC2D2A CCAR1 CCAR2 CCDC110 CCDC121 CCDC122 CCDC125 CCDC138 CCDC14 CCDC15 CCDC150 CCDC167 CCDC170 CCDC18 CCDC22 CCDC34 CCDC43 CCDC57 CCDC59 CCDC66 CCDC77 CCDC78 CCDC85B CCDC88C CCDC91 CCHCR1 CCNA2 CCNB1 CCNB2 CCND1 CCNE2 CCNF CCNL1 CCP110 CCSAP CCT5 CCT6B CD47 CDADC1 CDC23 CDC25A CDC25C CDC27 CDC42EP2 CDC42EP5 CDC45 CDC6 CDC7 CDCA3 CDCA4 CDCA5 CDCA7 CDCA7L CDK19 CDK2 CDK4 CDK5R1 CDK5RAP2 CDKAL1 CDKN2C CDKN3 CDON CDT1 CDV3 CELF5 CENPA CENPB CENPE CENPF CENPH CENPI CENPK CENPL CENPM CENPN CENPQ CENPU CENPV CENPW CEP104 CEP120 CEP128 CEP135 CEP152 CEP170 CEP290 CEP41 CEP44 CEP57 CEP57L1 CEP68 CEP70 CEP78 CEP83 CEP95 CEP97 CEPT1 CERS6 CFAP20DC CFAP418 CHAF1A CHCHD1 CHCHD3 CHCHD5 CHD1L CHD2 CHDH CHEK1 CHEK2 CHML CHN1 CHPT1 CHRNA5 CHTF18 CIART CIBAR1 CILK1 CIP2A CISD3 CISH CIT CKAP2 CKAP2L CKLF CLASP1 CLASP2 CLCC1 CLDN12 CLDND1 CLMN CLN6 CLNS1A CMBL CMC4 CMKLR1 CMSS1 CMTM8 CNBP CNOT4 CNOT6L CNOT7 CNOT9 CNPY3 CNTLN CNTRL COA3 COA7 COIL COMMD1 COMMD10 COMMD2 COMMD9 COPS2 COPS9 COQ3 COQ5 COQ8A COX11 COX16 COX20 CPAP CPNE3 CPOX CPSF4 CPSF6 CPT2 CRABP2 CREB3L4 CREBZF CRLS1 CRNKL1 CROT CRTAP CRYZ CRYZL1 CSAD CSE1L CSPP1 CSTA CSTF2 CSTF2T CSTF3 CTBS CTDSPL2 CTNND2 CTPS2 CTSC CTSD CTU2 CUEDC2 CUL2 CUL3 CUL4A CUL5 CWC22 CWC27 CWF19L2 CXCL12 CXCR4 CYC1 CYCS CYP2J2 CYP4F11 CYP4F22 DARS2 DBF4 DBF4B DCAF13 DCAF16 DCAF17 DCAF5 DCAF7 DCAF8 DCDC2 DCK DCLRE1A DCLRE1B DCPH1 DCUN1D4 DDAH1 DDHD2 DDIAS DDX1 DDX10 DDX11 DDX19A DDX19B DDX39A DDX43 DDX46 DDX51 DEGS2 DEMA1 DENND1A DENND6A DENR DEPDC1 DEPDC1B DEPDC4 DERA DFFB DGKE DHCR7 DHFR DHFR2 DHODH DHPS DHTKD1 DHX35 DIAPH3 DIPK1B DIS3 DIS3L DIS3L2 DISP1 DKC1 DLAT DLC1 DLGAP5 DMAC1 DMAC2 DMAC2L DMC1 DNA2 DNAAF2 DNAAF3 DNAAF4 DNAH14 DNAJC10 DNAJC13 DNAJC15 DNAJC19 DNAJC21 DNAJC24 DNAJC9 DNHD1 DNPEP DNPH1 DOC2A DOCK1 DOP1A DPH5 DPH6 DPP7 DPY19L4 DRC8 DSCAM DSCC1 DTD2 DTL DTNA DTWD1 DTYMK DUS2 DUS4L DUSP19 DUSP23 DUT DYM DYNC2H1 DYNC2LI1 DYNLT2 E2F7 E2F8 EAF2 EBPL ECE2 ECHDC3 ECI2 ECSIT ECT2 EEF1A1 EEF1AKMT1 EEF1AKMT2 EEF1AKMT3 EEF1E1 EEIG1 EFCAB11 EFCAB7 EFEMP1 EFHC1 EFNB3 EGR3 EHHADH EHMT2 EID1 EID2B EIF1AX EIF2A EIF2AK4 EIF2B5 EIF3A EIF4A2 EIF4B EIF4E EIF4E2 EIF5A EIF5B ELAPOR1 ELF2 ELK4 ELL3 ELOVL6 ELP1 ELP2 ELP3 ELP4 ELP6 EMC1 EME1 EML1 EMSY ENAH ENPEP ENTREP3 ENY2 EPB41L4A EPB41L5 EPHX2 EPHX4 EPM2AIP1 EPN3 EPS15L1 ERAL1 ERBB4 ERCC6L ERCC8 ERGIC1 ERGIC2 ERI2 ERI3 ERLIN1 ERMAP ESCO2 ESD ESF1 ESPL1 ESR1 ETFRF1 ETNK1 ETNK2 EVL EXD3 EXO1 EXO5 EXOC4 EXOSC2 EXOSC3 EXOSC5 EXOSC6 EXOSC8 EXPH5 EXTL2 EZH1 EZH2 F12 FAABTP FABP5 FAF1 FAH FAHD1 FAIM FAM111B FAM117A FAM117B FAM120C FAM161A FAM168A FAM204A FAM20C FAM216A FAM217B FAM221A FAM53A FAM76B FAN1 FANCB FANCD2 FANCF FANCG FANCI FANCL FAR1 FAR2 FARP1 FARS2 FARSB FASN FASTKD2 FBL FBP1 FBRSL1 FBXL14 FBXL17 FBXL4 FBXO11 FBXO15 FBXO16 FBXO17 FBXO28 FBXO4 FBXO5 FCF1 FCMR FECH FEM1C FEN1 FES FGD1 FGFBP2 FGFBP3 FGFR1OP2 FGFR4 FH FIGNL1 FJX1 FKBP11 FKBP14 FKBP3 FKBP5 FKBP7 FKTN FLOT2 FLVCR1 FNTB FOXA1 FOXM1 FOXRED2 FPGT FRAT2 FRMD4A FSD1L FSIP1 FTO FTSJ1 FUBP1 FUS FUT8 FUT9 FXN FXYD6 FYB2 FZD2 G2E3 G3BP1 G6PC3 GABPA GABRP GADD45GIP1 GALNT12 GALNT16 GALNT6 GAMT GART GAS2L3 GATA3 GATA4 GATAD2B GATB GCA GCFC2 GCSH GEMIN4 GEMIN5 GEMIN6 GEMIN8 GET1 GFPT1 GFRA1 GGCT GGPS1 GIGYF2 GINS1 GINS2 GINS3 GINS4 GIT2 GK GK5 GLB1L2 GLMN GLMP GLOD4 GLS GMDS GMNN GNAI3 GNB4 GNPDA2 GNPNAT1 GNPTAB GOLGB1 GOLIM4 GOLPH3L GORAB GOSR1 GPALPP1 GPAM GPATCH11 GPATCH2 GPHN GPN3 GPR180 GPR19 GPR68 GPRASP1 GPRASP3 GPSM2 GPX8 GRAMD1C GRB14 GREB1 GRHL2 GRHPR GRIK3 GRK3 GRPEL2 GRSF1 GSE1 GSPT1 GSTK1 GSTM3 GSTO1 GSTO2 GTF2H4 GTF2IRD2 GTF3A GTF3C3 GTPBP10 GTPBP8 GTSE1 GUF1 H1-0 H1-10 H2AX H2AZ2 H3C11 H4C3 HADH HASPIN HAUS1 HAUS2 HAUS5 HAUS6 HBS1L HCAR1 HDAC4 HDAC8 HDDC2 HDGFL3 HDHD5 HEATR1 HECTD2 HELLS HELQ HERC1 HERPUD2 HEXIM2 HFE HIF1AN HIKESHI HILPDA HIRIP3 HIVEP3 HLF HLTF HMCN1 HMG20B HMGB1 HMGB2 HMGN3 HMGN4 HMGN5 HMGXB4 HMMR HNRNPA0 HNRNPA1 HNRNPA1L2 HNRNPA2B1 HNRNPA3 HNRNPC HNRNPD HNRNPDL HNRNPH1 HNRNPH3 HNRNPM HNRNPR HNRNPU HOOK1 HOOK3 HOXA3 HOXA4 HOXB2 HOXB7 HP1BP3 HPF1 HPS3 HSD3B7 HSDL2 HSF2 HSPBP1 HSPD1 HTR2C HUWE1 HYLS1 IAH1 IARS2 IBTK ICAM3 ICE2 IDH3B IER5L IFRD2 IFT140 IFT25 IFT27 IFT38 IFT46 IFT56 IFT57 IFT70A IFT74 IFT80 IFT81 IFTAP IGFBP4 IGFBP5 IGFLR1 IKZF5 IL17RB IL19 IL1A IL1RAP IL20 IL24 ILF3 IMMP1L IMMP2L IMMT ING3 ING5 INHBB INIP INO80E INPP4B INSYN1 INTS2 INTS4 INTS7 IPO11 IPO4 IPO5 IPO7 IPO9 IRAK1BP1 IRS1 IRS2 IRX3 IRX5 ISOC1 ISOC2 ITGA2B ITGB3BP ITPK1 ITPR1 IVD IVNS1ABP JADE1 JAK2 JPH1 JRKL KANSL1L KAT6B KAT8 KBTBD3 KBTBD6 KBTBD7 KCNK5 KCNN2 KCNS3 KCTD15 KCTD3 KCTD6 KDM8 KDSR KHDC4 KHK KIAA1143 KIAA1549 KIAA1958 KICS2 KIF11 KIF14 KIF15 KIF18A KIF18B KIF20A KIF20B KIF22 KIF23 KIF24 KIF2C KIF4A KIFC1 KITLG KIZ KLHDC3 KLHL23 KLHL27 KLHL7 KLHL8 KLHL9 KMT2A KNL1 KPNA5 KPNB1 KRABD4 KRABD5 KRIT1 KRR1 KRT19 KRT7 KRTCAP3 KSR2 KYAT3 L2HGDH LACTB2 LANCL1 LARP7 LARS1 LARS2 LAS1L LCORL LDLRAD4 LEO1 LETMD1 LGTN LIAS LIFR LIG1 LIMS1 LIN52 LIN7C LIN9 LIPT1 LMAN1 LMF1 LMNB1 LNPK LOC389831 LONP1 LONRF2 LRBA LRCH3 LRFN5 LRIG1 LRIG3 LRP8 LRPPRC LRRC40 LRRC45 LRRC58 LRRCC1 LSM11 LSM2 LSM5 LSM6 LSM7 LSM8 LTV1 LYAR LYPLAL1 LYRM4 LYRM7 MACC1 MACROD1 MACROD2 MAD2L1 MAGEE1 MAGEF1 MAGEH1 MAGI1 MAGI3 MAGOHB MALRD1 MAML3 MAN1A1 MANEA MAP2K5 MAPDA MAPK8 MAPKAP1 MAPT MARS2 MASTL MAT2A MATCAP2 MATR3 MBD5 MBLAC2 MBNL1 MBTD1 MBTPS2 MCAM MCCC2 MCEE MCM10 MCM2 MCM3 MCM5 MCM6 MCM7 MCM8 MCM9 MCPH1 MCUR1 MDC1 MDM4 MDN1 MED1 MED13L MED17 MED24 MED28 MED30 MED6 MEGF9 MELK MEPCE MEST METAP1D METAP2 METTL1 METTL13 METTL15 METTL16 METTL26 METTL2B METTL3 METTL4 METTL5 METTL8 METTL9 MEX3A MFF MGA MGME1 MGMT MIA2 MID1IP1 MIF MIPOL1 MIS18A MIS18BP1 MITD1 MIX23 MKI67 MKLN1 MKS1 MLH3 MLLT10 MLST8 MMAB MMP16 MMUT MND1 MNS1 MOCS2 MORF4L2 MOSMO MPDU1 MPHOSPH8 MPHOSPH9 MPP7 MPPED1 MPPED2 MRE11 MREG MRGBP MRM3 MRPL1 MRPL10 MRPL11 MRPL15 MRPL16 MRPL19 MRPL22 MRPL23 MRPL24 MRPL3 MRPL30 MRPL35 MRPL37 MRPL39 MRPL40 MRPL42 MRPL43 MRPL45 MRPL46 MRPL50 MRPL58 MRPL9 MRPS11 MRPS14 MRPS15 MRPS16 MRPS18B MRPS2 MRPS25 MRPS26 MRPS27 MRPS28 MRPS30 MRPS31 MRPS34 MRPS9 MRTO4 MSH2 MSH6 MSL3 MSMB MSRA MSRB2 MSTO1 MSX2 MT1F MT1HL1 MT1X MT2A MTA1 MTBP MTCL2 MTERF2 MTERF3 MTFP1 MTFR1 MTFR2 MTHFD1 MTHFD2L MTHFSD MTMR4 MTPAP MTR MTRES1 MTREX MTRF1 MTRFR MTX3 MVK MXI1 MYB MYBL1 MYC MYEF2 MYL6B MYNN MYO19 MYRIP MYSM1 MZT1 N4BP2L2 N4BP3 NAA15 NAA16 NAAA NABP2 NADK2 NAE1 NAF1 NAGA NAP1L1 NAPEPLD NARS2 NASP NAT10 NBN NBPF1 NBPF8 NCAM1 NCAM2 NCAPD2 NCAPD3 NCAPG NCAPG2 NCAPH NCAPH2 NDC1 NDC80 NDRG2 NDST1 NDUFA7 NDUFA9 NDUFAF2 NDUFAF4 NDUFAF5 NDUFAF7 NDUFB2 NDUFS1 NDUFS4 NEDD1 NEIL3 NEK1 NEK2 NEK3 NEK4 NET1 NFATC2IP NFATC3 NFE2L2 NFIA NFIB NFYA NGDN NHERF1 NHLRC2 NHP2 NICN1 NIP7 NIPSNAP3A NKAP NLE1 NLN NME4 NMRK1 NMU NNT NOB1 NOC3L NOLC1 NOM1 NOP16 NOP53 NOP56 NOP58 NPEPL1 NPHP1 NPHP3 NPM1 NPM3 NPNT NPRL3 NPY1R NPY5R NR1D2 NR2C1 NR2F2 NR5A2 NRARP NREP NRM NRTN NSD2 NSL1 NSMCE1 NSMCE4A NSRP1 NSUN4 NSUN6 NSUN7 NT5C3A NT5C3B NT5DC1 NTAQ1 NUBPL NUCKS1 NUCLEOLIN NUDCD1 NUDCD2 NUDT12 NUDT13 NUDT21 NUDT6 NUF2 NUFIP1 NUMA1 NUP107 NUP133 NUP160 NUP205 NUP210 NUP35 NUP62CL NUS1 NUSAP1 OARD1 OBI1 OGFOD3 OGFRL1 OGG1 OGN OGT OIP5 OMA1 OPA1 ORC1 ORC3 ORC5 OSGEPL1 OSR2 OTUD6B OXR1 P2RX4 P2RX5 P2RY6 PA2G4 PAAF1 PABIR2 PABPC1L2B PABPC4 PABPN1 PACRGL PADI2 PAGR1 PAICS PAIP1 PAIP2B PAN2 PANK2 PAPOLA PAPOLG PAQR3 PAQR5 PARP1 PARP2 PARPBP PARVB PATL1 PATZ1 PAXBP1 PBDC1 PBK PBRM1 PBX1 PBX2 PCBD1 PCBD2 PCBP2 PCCA PCDH19 PCDH8 PCDHB4 PCF11 PCLAF PCM1 PCMT1 PCNX4 PDCD2 PDCD4 PDE3B PDE7A PDGFC PDHA1 PDHX PDIK1L PDK3 PDLIM3 PDP2 PDS5B PDSS1 PDSS2 PDXDC1 PDXP PEG10 PEMT PER3 PEX1 PEX11A PEX13 PEX2 PEX7 PFAS PFKM PGAP1 PGAP2 PGBD1 PGGT1B PGM5 PGR PHACTR2 PHB1 PHETA2 PHF10 PHF14 PHF19 PHF20L1 PHF21A PHF21B PHF6 PHGDH PHKA1 PHKA2 PHKB PHYKPL PIF1 PIGL PIGM PIGN PIGU PIGW PIK3CA PIMREG PIN4 PIP4P2 PIP5K1B PITPNC1 PKIB PKIG PKN1 PLA2G12A PLCB4 PLCH1 PLCL1 PLD6 PLEKHB1 PLEKHH1 PLGLB2 PLGRKT PLK1 PLK4 PLPP2 PLRG1 PLXNA4 PM20D2 PMF1 PMP22 PMS1 PNISR PNN PNPLA4 PNRC2 POC1A POC1B POF1B POGLUT2 POGZ POLA1 POLA2 POLD1 POLD2 POLD3 POLE POLE2 POLG2 POLQ POLR1B POLR1E POLR1F POLR1G POLR2H POLR2I POLR3B POLR3E POLR3G POLR3GL POMZP3 POT1 PPA2 PPARA PPAT PPFIBP2 PPIA PPIF PPIH PPIL1 PPIP5K2 PPM1A PPM1E PPOX PPP1CB PPP1R3C PPP1R3E PPP1R8 PPP1R9A PPP2R1B PPP2R2C PPP2R3B PPP3CB PPRC1 PPWD1 PRC1 PRDM16 PRDX3 PREX1 PRIM1 PRIM2 PRIMA1 PRIMPOL PRKACB PRKAG1 PRKD3 PRKRA PRLR PRMT2 PRMT6 PROCA1 PROSER2 PRPF18 PRPF38A PRPF38B PRPF40A PRPS2 PRR15L PRRT1 PSIP1 PSMC2 PSMC3IP PSMD12 PSMG1 PSPH PSRC1 PTAR1 PTBP2 PTCD2 PTCD3 PTGR2 PTGR3 PTP4A2 PTPMT1 PTPN13 PTPN18 PTPN2 PTPRG PTTG1 PURA PURB PUS7 PUS7L PWP1 PWWP3B PYCR1 PYROXD1 PYROXD2 QNG1 QRSL1 QSER1 QTGAL R3HDM1 R3HDM2 RAB11FIP3 RAB18 RAB27A RAB28 RAB30 RAB33B RAB3IP RABEPK RABGGTB RABL6 RAC3 RACGAP1 RACK1 RAD1 RAD18 RAD50 RAD51 RAD51AP1 RAD51B RAD51C RAD51D RAD54L RADX RALGAPA1 RALGPS2 RAN RANBP6 RANBP9 RAP2C RAVER2 RB1 RBBP4 RBBP8 RBBP9 RBIS RBL1 RBM12 RBM12B RBM14 RBM15 RBM17 RBM24 RBM25 RBM27 RBM3 RBM41 RBM48 RBM4B RBM8A RBMX RC3H2 RCCD1 RCHY1 RCN2 RDM1 RECQL REL REPIN1 RERG RESF1 RET REV1 RFC2 RFC3 RFC4 RFC5 RFFL RFX5 RFX7 RFXAP RGS5 RHNO1 RHOB RHOBTB3 RIDA RIF1 RIMKLB RIOK2 RIOX2 RLIG1 RLN2 RMDN1 RMI1 RMND1 RNASEH2A RNF125 RNF138 RNF157 RNF166 RNF26 RNF43 ROR2 RPF2 RPGRIP1L RPH3AL RPL10 RPL11 RPL13 RPL22 RPL28 RPL31 RPL35A RPL37 RPL37A RPL39L RPL5 RPP25L RPP30 RPRD1A RPS15A RPS20 RPS21 RPS23 RPS24 RPS27A RPS4X RPUSD3 RPUSD4 RRM1 RRM2 RRN3 RRP15 RRP9 RSAD1 RSBN1L RSRC1 RTKN2 RTN4IP1 RUSF1 RUVBL1 RWDD3 RWDD4 SAAL1 SAC3D1 SACS SALL2 SAMD13 SAP18 SAP30 SAPCD2 SART3 SAXO6 SAYSD1 SCAF11 SCAI SCAMP1 SCFD1 SCIN SCLT1 SCLY SCML1 SCUBE2 SDCCAG8 SDHAF4 SDHC SDK2 SEC22C SEC31A SEC62 SEC63 SEH1L SELENBP1 SEMA3F SEMA4C SENP1 SENP6 SENP7 SEPHS1 SERBP1 SERP1 SERPINB6 SERTAD4 SETD5 SETD6 SETD9 SETDB1 SETMAR SF3A3 SF3B3 SFR1 SFXN1 SFXN2 SFXN3 SFXN4 SGCG SGK3 SGO1 SGO2 SGSM2 SHANK2 SHCBP1 SHLD2 SHMT2 SHPRH SIAH1 SIAH2 SIKE1 SIN3A SIPA1L1 SIRT5 SIVA1 SIX1 SKA1 SKA3 SKI SKIC3 SKIDA1 SKP2 SLC16A14 SLC18B1 SLC19A1 SLC1A2 SLC24A1 SLC24A3 SLC25A10 SLC25A11 SLC25A15 SLC25A21 SLC25A23 SLC25A36 SLC25A40 SLC25A43 SLC26A2 SLC27A5 SLC27A6 SLC29A1 SLC29A2 SLC2A1 SLC2A10 SLC2A4RG SLC35A3 SLC35B3 SLC35B4 SLC35F5 SLC35G1 SLC37A4 SLC38A6 SLC39A4 SLC39A6 SLC44A1 SLC4A5 SLC4A8 SLC6A14 SLC7A6OS SLC9B2 SLF1 SLF2 SLITRK4 SMARCA2 SMARCAL1 SMARCE1 SMC1A SMC2 SMC3 SMC4 SMC5 SMC6 SMDT1 SMG1 SMIM8 SMOC2 SMPDL3B SMTNL2 SMURF2 SMYD2 SMYD5 SNAP25 SNAPC3 SNF8 SNRNP200 SNRNP40 SNRNP48 SNRPA SNRPB2 SNRPD1 SNRPE SNRPF SNX1 SOAT2 SORD SOX11 SOX12 SOX3 SP1 SP3 SP4 SPA17 SPAG5 SPATS2 SPC24 SPC25 SPDEF SPDL1 SPEF2 SPIDR SPIN3 SPIN4 SPOUT1 SPRYD7 SRBD1 SREK1 SREK1IP1 SRFBP1 SRGAP2C SRI SRR SRRT SRSF1 SRSF10 SRSF11 SRSF3 SRSF6 SRSF7 SSB SSPN SSR1 SSR3 SSRP1 SSX2IP ST6GALNAC5 ST8SIA4 STAM2 STARD10 STARD13 STAU2 STC1 STC2 STIL STMN1 STMP1 STT3B STX8 STXBP4 SUB1 SUCLA2 SUDS3 SULF1 SUMO1 SUOX SUSD3 SUV39H1 SUV39H2 SVIP SYCE2 SYDE2 SYNCRIP SYNE2 SYNJ2BP SYT17 SYTL4 TADA1 TAF1 TAF15 TAF1A TAF4B TAF5L TAF6 TAFA5 TAMM41 TARDBP TARS2 TAS2R45 TASOR TATDN1 TATDN3 TBC1D1 TBC1D15 TBC1D16 TBC1D30 TBC1D31 TBC1D32 TBC1D4 TBL1X TC2N TCAF1 TCAIM TCEA1 TCEA2 TCEA3 TCERG1 TCF19 TCF3 TCHP TCOF1 TDP1 TDRD3 TECR TEDC2 TENT2 TERF1 TESMIN TET1 TET2 TEX14 TEX19 TEX30 TFAM TFDP1 TFDP2 TFF1 TFF3 TFPI TGIF1 THADA THAP11 THAP4 THNSL1 THOC2 THOC6 THUMPD2 THYN1 TIA1 TIAL1 TICRR TIFA TIGD1 TIGD6 TIMELESS TIMM21 TIMM8A TIPIN TIRAP TK1 TKFC TKT TLCD4 TLK2 TM2D1 TMA16 TMEM106B TMEM106C TMEM107 TMEM126A TMEM126B TMEM144 TMEM14A TMEM161A TMEM164 TMEM168 TMEM170A TMEM170B TMEM177 TMEM18 TMEM183A TMEM187 TMEM192 TMEM201 TMEM218 TMEM223 TMEM237 TMEM242 TMEM254 TMEM267 TMEM268 TMEM38B TMEM39A TMEM39B TMEM64 TMEM65 TMEM70 TMEM87A TMEM97 TMLHE TMPO TMPRSS3 TMSB15A TMSB15B TMT1A TMTC4 TMX3 TNC TNFRSF11A TNNT1 TNPO1 TNRC6B TOB1 TOM1L1 TOMM22 TOP2A TPBG TPD52 TPM3 TPP2 TPR TPX2 TRA2B TRAP1 TRAPPC13 TRAPPC6A TRDMT1 TRERF1 TRIM13 TRIM28 TRIM3 TRIM45 TRIM59 TRIP13 TRMT1 TRMT10C TRMT11 TRMT13 TRMT61B TROAP TRPS1 TRUB1 TRUB2 TSEN15 TSEN2 TSFM TSGA10 TSHZ1 TSKU TSLIG2 TSLIG3A TSLIG3B TSN TSPAN4 TSPYL1 TSR1 TTBK2 TTC12 TTC27 TTC3 TTC33 TTC39A TTC9C TTF2 TTI1 TTK TTLL1 TTLL5 TUBB TUBE1 TUBGCP3 TUT4 TXNDC16 TXNL4A TXNRD3 TYMS TYSND1 TYW3 TYW5 U2SURP UACA UBAP2L UBE2D2 UBE2K UBE2L3 UBE2S UBE2T UBE2V2 UBE3A UBE3D UBL3 UBL7 UBQLN2 UBR5 UFM1 UGGT2 ULK2 UNG UPF3B UPRT UQCRB URI1 UROD USP1 USP13 USP25 USP45 USP48 USP7 USPL1 UTP14A UTP14C UTP18 UTP20 UTP23 VAMP4 VASH2 VCF2 VCPKMT VDR VIRMA VKORC1L1 VMA21 VPS13A VPS36 VPS37A VPS41 VPS50 VRK1 VRK2 VWA8 WAC WARS2 WASF1 WASF3 WBP4 WDCP WDHD1 WDR12 WDR19 WDR3 WDR33 WDR35 WDR36 WDR4 WDR54 WDR59 WDR76 WDSUB1 WNK1 WRN WTAP WWOX WWP1 XAB2 XBP1 XPA XPNPEP3 XRCC5 XRCC6 XTBD1 XXYLT1 XYLT1 YBX2 YEATS4 YME1L1 YPEL1 YTHDC2 ZBED8 ZBTB1 ZBTB10 ZBTB2 ZBTB26 ZBTB44 ZBTB45 ZBTB6 ZC2HC1A ZC3H8 ZC3HC1 ZCCHC10 ZCCHC4 ZCCHC7 ZCRB1 ZDHHC21 ZDHHC4 ZFAND1 ZFP1 ZFP69 ZFP69B ZG16B ZGRF1 ZHX2 ZIC1 ZIC2 ZKSCAN3 ZMYM1 ZMYM3 ZMYM4 ZMYM6 ZMYND11 ZNF112 ZNF124 ZNF140 ZNF141 ZNF146 ZNF148 ZNF175 ZNF180 ZNF182 ZNF189 ZNF202 ZNF207 ZNF22 ZNF239 ZNF273 ZNF280C ZNF280D ZNF286A ZNF311 ZNF33A ZNF33B ZNF358 ZNF367 ZNF385B ZNF395 ZNF397 ZNF449 ZNF45 ZNF485 ZNF492 ZNF496 ZNF497 ZNF511 ZNF519 ZNF566 ZNF573 ZNF594 ZNF599 ZNF618 ZNF621 ZNF624 ZNF639 ZNF652 ZNF658 ZNF670 ZNF684 ZNF703 ZNF708 ZNF718 ZNF74 ZNF771 ZNF782 ZNF785 ZNF792 ZNF814 ZNF92 ZNHIT6 ZNRF1 ZNRF2 ZNRF3 ZRANB3 ZSCAN16 ZWILCH ZWINT ZXDC ZYG11B ZZZ3
Column: 13148_2015_138_MOESM1_ESM.xlsx-MCF7_DOWN-Gene_symbol

Genes (1916): AADAT ABCA12 ABCB9 ABCG2 ABHD12B ABHD2 ABHD3 ACAT2 ACOT8 ACP5 ACSL6 ACSS3 ADAD1 ADAMTS9 ADAMTSL4 ADARB1 ADD3 ADGRF5 ADGRG1 ADGRG2 ADM ADORA2B ADPRH ADRB2 AEN AFAP1L2 AFF4 AGGF1 AGR2 AGRN AHCY AIF1L AK5 AKAP17A AKAP19 AKAP8 AKNAD1 AKR1B10 AKTIP ALDH1A3 ALDH4A1 ALDH5A1 ALKBH5 ALOX12 ALOX5 ALPG ALPP AMIGO2 AMN1 ANAPC15 ANGPTL4 ANGPTL7 ANK1 ANKLE1 ANKLE2 ANKRA2 ANKRD10 ANKRD13C ANKRD2 ANKRD37 ANKRD39 ANTXR1 ANXA1 ANXA2R ANXA3 AP1M2 AP1S2 AP1S3 AP3B2 APCDD1L APLP2 APOBEC3B APOC1 APOD APRT AQP1 AQP11 AQP3 ARC AREG ARG2 ARHGAP26 ARHGAP44 ARHGAP6 ARHGDIB ARHGEF19 ARHGEF26 ARHGEF3 ARIH2 ARL14 ARMC2 ARMC8 ARMCX2 ARRB1 ARRDC2 ARRDC4 ARSI ASB3 ASB5 ASF1B ASPA ASPHD1 ASPHD2 ASTN2 ASXL1 ATAD2 ATF3 ATF5 ATF7IP2 ATG101 ATG16L2 ATG7 ATOH8 ATP11B ATP13A2 ATP13A3 ATP1A1 ATP4B ATP5MG ATP6V0A2 ATP6V0A4 ATP6V0B ATP6V0C ATP6V1C2 ATP6V1D ATP6V1E1 ATP7B ATP8B1 ATP8B2 ATP8B3 AUNIP B3GALNT1 B4GALT6 B9D2 BAIAP2L1 BATF3 BBIP1 BBS9 BCAT1 BCL10 BCL2L1 BCL3 BDNF BEND6 BEST2 BEX1 BEX2 BEX5 BHLHE40 BICD1 BICDL1 BIK BIRC3 BLNK BMP2K BMP8B BOLA1 BPGM BPTF BRCA2 BRDT BRMS1L BROX BSPRY BST2 BTBD10 BTG2 BTG3 BTG4 BYSL C10orf67 C10orf90 C11orf24 C11orf87 C12orf75 C16orf54 C19orf33 C1orf122 C1orf226 C21orf91 C2CD3 C3orf52 C3orf70 C4BPB C5AR1 C6orf62 C7orf57 C8G C9orf40 CA2 CA9 CABYR CADM1 CALB1 CALHM3 CALML3 CAMK2B CAMKMT CAMTA1 CAND2 CANT1 CAPRIN2 CAPSL CARD18 CARD9 CARHSP1 CATSPERD CAVIN4 CBS CCDC149 CCDC15 CCDC186 CCDC51 CCDC8 CCDC82 CCDC88C CCK CCL20 CCL26 CCL5 CCN2 CCNA1 CCND1 CCND2 CCNE1 CCNE2 CCNO CCR7 CD36 CD44 CD52 CD59 CD70 CD82 CDC20B CDC23 CDC25A CDC42EP5 CDC45 CDC6 CDC7 CDCP1 CDH1 CDH10 CDH11 CDH16 CDH3 CDIP1 CDK5R1 CDK6 CDKN1A CDKN2D CDO1 CDT1 CEACAM1 CELF2 CEMIP2 CENPN CENPU CEP15 CEP19 CEP76 CES2 CES3 CETP CFAP119 CFAP184 CFAP20 CFAP251 CFAP58 CFAP92 CFAP95 CFAP96 CFD CHAC2 CHAF1A CHAF1B CHCHD7 CHD2 CHD5 CHGB CHMP4C CHMP7 CHRNA9 CHST11 CHST13 CHST15 CHST2 CHST7 CIDEA CILP2 CISD2 CKAP2 CKM CLCA2 CLDN1 CLDN11 CLDN23 CLDN3 CLDN4 CLDN6 CLDN7 CLEC16A CLEC2B CLEC2L CLGN CLIC3 CLN8 CLP1 CLPB CLPTM1L CLTB CLTRN CLU CMPK2 CMTM4 CMTM7 CNGB1 CNN3 CNOT1 CNOT3 CNTLN COBL COBLL1 COCH COG1 COL13A1 COL14A1 COL18A1 COL1A1 COL1A2 COL21A1 COL27A1 COL4A1 COL4A4 COL6A3 COL8A2 COL9A2 COL9A3 COMP COQ10A CORO6 COX17 COX7A1 COX8C COXFA4L3 CPA4 CPEB4 CPLX1 CPT1C CRABP2 CRACD CRACR2B CREB3L2 CRELD2 CRH CRIP1 CRISP2 CROT CRP CRY1 CRYBG2 CSAD CSGALNACT1 CSPG5 CSRNP1 CSRP2 CST6 CTAG2 CTCFL CTH CTHRC1 CTNNBIP1 CTNS CTSV CTTNBP2NL CTXN1 CUL4A CUX2 CXADR CXCL1 CXCL14 CXCL16 CXCL2 CXCL3 CXCL5 CXCL8 CYB5R2 CYFIP2 CYGB CYP24A1 CYP26A1 CYP26B1 CYP27B1 CYP2C8 CYP3A7 CYP4B1 CYP4F2 CYP4F3 CYSRT1 CYSTM1 DACT1 DAPK1 DAW1 DAZL DCAF12L1 DCAF4L1 DCAF4L2 DCLK1 DCLRE1B DCP2 DCUN1D1 DDAH1 DDB2 DDC DDIAS DDR2 DDX27 DDX4 DDX43 DDX50 DDX54 DEDD2 DENND2A DENND2C DENND2D DENND3 DEPDC7 DEPP1 DGAT1 DHRS2 DHRS9 DHTKD1 DIDO1 DIP2A DIP2C DIPK2A DIRAS3 DISP2 DLL1 DMKN DMRT1 DMRTB1 DNAAF3 DNAH5 DNAI3 DNAJA4 DNAJB9 DNAJC10 DNAJC18 DNAJC6 DNALI1 DND1 DNER DNM3 DNMT1 DOCK1 DOCK8 DOCK9 DONSON DPEP3 DPP4 DPYSL4 DQX1 DRAM1 DRAXIN DRC9 DSCC1 DSN1 DSP DTL DUOXA1 DUSP14 DUSP4 DUSP5 DUSP6 DYNC1H1 DYNLL2 E2F1 E2F7 E2F8 EARS2 EBI3 ECM1 EDIL3 EDNRB EFEMP2 EGFLAM EGLN3 EGR1 EGR2 EGR3 EGR4 EHD1 EHF EIF2AK3 EIF2B2 EIF5A2 ELAPOR1 ELF3 ELF4 ELL3 ELOVL7 EML6 EMP2 EMSY ENAH ENC1 ENO2 EOMES EPB41L1 EPB41L4B EPB41L5 EPC1 EPCAM EPHA2 EPN3 EPOR EPPK1 EPS15L1 EPSTI1 ERAP1 ERBB3 ERCC1 ERCC6 EREG ERFE ERG ERLEC1 ERLIN2 ERN1 ERO1B ERVH48-1 ESCO2 ESPN ESR1 ESRP1 ESRP2 ESYT2 ESYT3 ETV1 ETV4 ETV5 ETV6 EVI2B EXO1 EXO5 EXOC3 EXOC6 EXOC6B F2RL1 F2RL2 F3 FABP3 FABP4 FAM107A FAM107B FAM111A FAM111B FAM120AOS FAM13C FAM169A FAM177A1 FAM219A FAM241B FAM3C FAM50B FANCA FANCM FAS FAT1 FBLN2 FBN2 FBXL18 FBXL5 FBXO2 FBXO22 FBXO6 FCHSD2 FCMR FCRLA FDX1 FDXACB1 FDXR FEN1 FEZ2 FGD6 FGFR1 FGFR2 FGFR3 FGR FHAD1 FHL1 FHL2 FIBCD1 FKBP11 FKBP1B FKBP2 FLNC FLRT2 FMN2 FMR1NB FN1 FN3KRP FNBP1 FNDC3B FOLR1 FOLR3 FOS FOSB FOSL1 FOSL2 FOXA2 FOXG1 FOXL2 FOXO6 FOXQ1 FRAS1 FRMD5 FRMD8 FST FSTL3 FUCA1 FXYD3 FXYD5 FXYD7 FYN FZD1 FZD5 G0S2 GAB2 GABBR2 GAD1 GADD45A GAL3ST4 GALE GALNT10 GALNT12 GALNT3 GALR2 GAN GARIN5A GAS7 GCH1 GCHFR GCNA GCNT3 GDF15 GDPD3 GDPD5 GEM GEMIN4 GET4 GFPT2 GGA2 GIGYF2 GINS2 GINS4 GIPC2 GIT1 GIT2 GJA1 GJA3 GJB2 GJB3 GJB5 GKAP1 GKN1 GLA GLB1L3 GLDC GLE1 GLI3 GLIS3 GLRB GLS2 GLTP GMPR GNA15 GNAS GNGT2 GOLT1A GORASP2 GOSR2 GPAT2 GPER1 GPLD1 GPN3 GPR107 GPR160 GPR161 GPR176 GPR87 GPRC5A GPRC5B GPT2 GPX2 GPX3 GPX7 GRAMD1C GRAMD2B GRB14 GREM1 GRHL1 GRHL3 GSG1 GTF2F1 GTPBP1 GTSF1 H1-2 H2AC11 H2AC17 H2AC25 H2AC8 H2BC11 H2BC12 H2BC12L H2BC21 H2BC5 H2BC9 H3C10 H3C2 H3C8 H4C2 HAL HAMP HAS2 HAS3 HAUS8 HBEGF HCLS1 HDAC8 HDAC9 HDHD3 HELLS HENMT1 HERC4 HERC5 HES2 HES6 HEXB HEY1 HHEX HILPDA HIP1R HKDC1 HM13 HMGA1 HMGA2 HMMR HMOX2 HMX2 HNMT HOGA1 HOOK1 HOPX HORMAD1 HOXD13 HP1BP3 HPCAL1 HPD HPS5 HRH1 HS3ST1 HS6ST2 HSD17B1 HSD17B12 HSD17B2 HSD17B3 HSD17B6 HSF2BP HSF5 HSPA12A HSPA13 HSPA14 HSPA4L HSPA6 HSPB7 HSPB8 HUS1 HYI ICAM1 ICAM4 ICE2 IDI1 IDS IER2 IER3 IER5 IFI27 IFI30 IFIH1 IFIT1 IFIT2 IFIT3 IGDCC4 IGFBP3 IGFBP7 IGFL1 IGFL2 IGFLR1 IGSF10 IGSF9 IL11 IL12RB2 IL13RA2 IL17D IL17RB IL1A IL1B IL1RAP IL21R IL32 IL4R IL6 IL7R INA INAVA ING2 ING3 INKA2 INO80C INPP4B INPP5D INPP5F INTS4 INTS6L IQGAP2 IRAK2 IRF7 ISCU ISG15 ISG20 ISOC1 ISYNA1 ITCH ITGA2 ITGA6 ITGA7 ITGAM ITGB2 ITGB5 ITGB8 ITGBL1 ITPRID2 IZUMO4 JAG1 JCAD JPH1 JPH4 JPT1 JUN JUND JUP KCNC4 KCNG1 KCNG3 KCNH2 KCNJ15 KCNK1 KCNK15 KCNK2 KCNK3 KCNK6 KCNQ4 KCNV2 KCTD1 KDELR3 KDM7A KDSR KIAA1217 KIF16B KIF26A KIF5C KIN KISS1R KL KLC1 KLF2 KLF3 KLF4 KLF5 KLF9 KLHDC7A KLHL23 KLHL34 KLHL5 KLHL7 KLK10 KLRC3 KLRG2 KMT2A KMT5B KNTC1 KPTN KRT13 KRT14 KRT15 KRT17 KRT18 KRT19 KRT23 KRT34 KRT4 KRT6A KRT6B KRT80 KSR1 KYAT1 LACC1 LAGE3 LAMA1 LAMA2 LAMA3 LAMA4 LAMA5 LAMB3 LAMP3 LAPTM5 LARP1B LAT2 LAYN LBH LCE1B LCN15 LCN2 LEF1 LEFTY1 LEP LETM2 LGALSL LGI4 LGMN LHX2 LIF LIFR LIMA1 LIMS3 LIN7B LIPG LMBR1 LMCD1 LMTK3 LNX1 LONRF3 LOXL4 LRATD1 LRATD2 LRCH4 LRRC1 LRTOMT LRWD1 LSR LTBP1 LTBP2 LTBP3 LY6D LY6K LY75 LY96 LYPD6 LYRM1 MAB21L2 MACF1 MAD1L1 MAEL MAFF MAGEA1 MAGEA10 MAGEA11 MAGEA12 MAGEA3 MAGEA4 MAGEA6 MAGEB1 MAGEB2 MAGEC1 MAGEC2 MAL2 MALL MAN1C1 MAOB MAP1LC3B MAP2K1 MAP2K3 MAP3K7CL MAP3K9 MAP6D1 MAP7 MAP7D2 MAP9 MAPK13 MAST4 MATN3 MB MBD3L2 MBOAT1 MCM10 MCM2 MCM3 MCM3AP MCM4 MCM5 MCM8 MCOLN3 MDFIC MDM2 ME3 MEA1 MED24 MEIG1 MEIOB MELTF MERTK MESP1 MET METTL21A MEX3B MFAP1 MFAP2 MGAT4A MGLL MGP MICA MICAL2 MICAL3 MICALL1 MICALL2 MICB MISO1 MISP MKX MLH1 MMP1 MMP12 MMP19 MND1 MORC4 MPHOSPH8 MREG MRGPRF MROH1 MROH2A MRPL33 MRPS6 MSANTD3 MSH6 MSI2 MSX1 MT1M MTARC1 MTBP MTFR2 MTHFD1L MTHFD2L MTNAP1 MUC1 MUC5AC MX1 MXD1 MYBL1 MYEF2 MYEOV MYL2 MYLK MYO10 MYO16 MYO1B MYO1D MYO1G MYO5A MYO5B MYO5C MYORG N4BP1 NAA11 NAA38 NACC2 NADK2 NAGK NAMPT NANP NANS NARF NATD1 NBPF1 NCEH1 NCF2 NCLN NDE1 NDFIP2 NDRG1 NDST2 NDUFAF8 NEDD4L NEFH NEFL NEFM NELFE NEO1 NEU1 NEURL2 NFATC1 NFE2L3 NFKB2 NFKBIE NFKBIZ NFYA NGEF NHLH2 NHSL1 NIBAN2 NID1 NID2 NINJ2 NINL NIPA1 NIPSNAP3B NKAIN4 NKAPL NKX2-3 NKX3-1 NLGN4X NLRP1 NMB NMNAT2 NNAT NOCT NOL4L NOL6 NOS3 NPAS2 NPC1 NPR2 NPTX2 NPW NPY1R NR4A2 NR4A3 NRG1 NRGN NRIP3 NSD1 NT5DC3 NUAK1 NUDT1 NUDT15 NUP153 NUP50 NUP58 NUP62CL NUP98 NXT2 OAS3 OASL ODF2 OGDH OGFOD2 OLAH OLFM1 OOEP OPTN ORAI1 ORC6 ORM1 ORMDL2 OSBPL3 OSMR OSR2 OTP OTUD1 OTUD7A OTULIN OTULINL OXTR P4HB PADI3 PADI4 PAG1 PAK6 PALM2AKAP2 PANX1 PAPLN PAPPA PARD6A PARD6B PARP12 PARVA PASK PBX1 PBX4 PCDH1 PCDH7 PCED1A PCGF5 PCGF6 PCNA PCOLCE2 PDCD1LG2 PDE4A PDE4C PDE4D PDE8A PDE8B PDGFA PDGFRA PDIA4 PDP1 PDS5A PDXK PDZK1 PEAR1 PECAM1 PELI3 PENK PER3 PEX13 PFKFB2 PFKFB4 PFKP PGBD3 PGF PGM3 PHC3 PHLDA1 PHLDA2 PHLPP1 PHPT1 PHTF2 PI3 PI4K2A PID1 PIDD1 PIK3CD PITPNC1 PKNOX2 PKP2 PLA2G4C PLAAT1 PLAAT3 PLAAT4 PLAT PLCB4 PLCL2 PLCXD2 PLCXD3 PLD1 PLEKHA6 PLEKHA8 PLIN2 PLIN3 PLK2 PLK3 PLLP PLOD2 PLPP2 PLPP5 PLS1 PLTP PMAIP1 PMEPA1 PMS1 PNLDC1 PNMA2 PNMA6A PNMA8A PODXL POLB POLD3 POLE2 POLR2A POMZP3 PON3 POR PORCN POSTN POU2AF1 PPA2 PPFIBP1 PPM1D PPM1K PPME1 PPP1R14A PPP1R14C PPP1R1B PPP1R2C PPP2R2D PPP4R3B PRAG1 PRAMEF10 PRAMEF11 PRAMEF12 PRAP1 PRDM15 PREPL PREX1 PRICKLE1 PRICKLE2 PRKAA2 PRKACA PRKAR2B PRKCH PRKCZ PRMT3 PRODH PROM1 PROM2 PROSER2 PRRG4 PRSS16 PRSS21 PRSS3 PRXL2A PSCA PSD3 PSG3 PSG5 PSG6 PSG9 PSMC3IP PSTK PSTPIP2 PTBP3 PTDSS2 PTGDS PTGER4 PTGES PTGIS PTGS1 PTGS2 PTH2R PTK2 PTP4A3 PTPN1 PTPN2 PTPRE PTPRF PTPRG PTPRR PTTG1IP PTX3 PURB PVR PXYLP1 RAB11FIP3 RAB27B RAB38 RAB3B RAB3IP RAB5C RABIF RAD18 RAD51 RAD51C RAD54B RAD9B RALGAPB RARRES1 RASA4 RASD1 RASEF RASGEF1A RASGRF1 RASGRP2 RASSF5 RAVER2 RBBP6 RBBP8 RBKS RBM11 RBM24 RBM25 RBM33 RBM34 RBM38 RBM47 RBP1 RBP4 RBP7 RBPMS2 RCN3 RCOR3 RDH10 RECQL4 REEP1 RELB RER1 RERG RFC2 RFC4 RFC5 RFK RFLNA RFNG RGCC RGS10 RGS16 RGS2 RGS20 RGS9BP RHBDF1 RHD RHEB RHEBL1 RHOF RHPN2 RIC1 RIGI RIMS2 RMI2 RNASE7 RNASET2 RND3 RNF103 RNF128 RNF144B RNF157 RNF17 RNF19B RNF213 RNF24 RNFT2 RNLS ROPN1L RPH3AL RPL39L RPP25 RPS6KA2 RRAD RRBP1 RRM2B RRP12 RTTN RUNDC3B RUNX1 RUNX3 RUSC1 RYR1 S100A10 S100A12 S100A14 S100A3 S100A4 S100A8 S100A9 S100P S1PR4 SAA4 SACK1D SACK1F SAMD4A SAMHD1 SAT1 SBSPON SCARA3 SCD5 SCG5 SCHIP1 SCIN SCLT1 SCN2A SCN3B SCN4B SCNN1B SCNN1G SDR16C5 SEC11C SEC23IP SEC24A SEC61A2 SECISBP2 SELENOM SENP5 SENP6 SERPINA1 SERPINB3 SERPINB4 SERPINB5 SERPINB7 SERPIND1 SERPINE1 SERPINE2 SERPINF1 SERPINI1 SERTAD1 SERTAD4 SETD3 SETX SFI1 SFN SFRP4 SGK1 SGMS2 SH2D2A SH2D3A SH2D4A SH2D5 SH3BP4 SH3PXD2A SH3RF1 SH3TC2 SHB SHC4 SHOC1 SHROOM2 SHROOM3 SIDT2 SIPA1L1 SIX1 SIX2 SKIL SLBP SLC10A4 SLC12A2 SLC12A6 SLC12A7 SLC14A1 SLC17A9 SLC1A3 SLC20A1 SLC22A1 SLC22A5 SLC25A18 SLC25A19 SLC25A21 SLC25A31 SLC25A4 SLC25A45 SLC25A51 SLC2A5 SLC2A6 SLC30A1 SLC31A1 SLC31A2 SLC35D3 SLC35E1 SLC35E3 SLC35E4 SLC35G2 SLC38A4 SLC39A14 SLC39A6 SLC39A8 SLC40A1 SLC41A1 SLC44A5 SLC45A4 SLC46A1 SLC48A1 SLC4A11 SLC52A1 SLC5A3 SLC60A1 SLC60A2 SLC66A1 SLC75A1 SLC7A2 SLC7A6 SLC7A7 SLCO4A1 SLF2 SLFN11 SLIT2 SMAD3 SMAGP SMARCA1 SMCO4 SMOX SMTN SMU1 SNAI3 SNAP47 SNAPC5 SNRK SNRNP25 SNRPC SNX10 SNX24 SNX5 SOCS1 SOCS3 SOCS6 SOD2 SORBS1 SOST SOX15 SOX30 SOX7 SP2 SPAG1 SPANXC SPARC SPATA13 SPATA18 SPECC1 SPHK1 SPINK1 SPINK2 SPINT1 SPINT2 SPMIP8 SPRED1 SPRED2 SPRY1 SPRY4 SPTBN1 SPTLC1 SPTLC2 SPX SQOR SRGN SRSF8 SSR3 SSU72 SSX1 SSX2 SSX3 ST18 ST3GAL5 ST3GAL6 ST6GALNAC1 STAG3 STAMBPL1 STARD10 STARD4 STAT1 STAT3 STAT4 STC1 STC2 STEAP1 STEAP4 STIL STING1 STK17A STK39 STK4 STMN2 STMN3 STS STX4 STYK1 SUGCT SULF2 SUN1 SUN3 SUSD1 SUSD3 SUSD6 SVBP SVEP1 SVIP SYCP2 SYCP3 SYNE1 SYNE3 SYNGR1 SYNGR2 SYNGR3 SYNJ1 SYNPO2 SYT11 SYTL1 SYTL2 TAB3 TACC1 TACC2 TAF5 TAF5L TAF7L TAP1 TAX1BP3 TBC1D12 TC2N TCEAL7 TCERG1L TCF19 TCF3 TCHH TCP11L1 TDRD12 TDRD6 TDRD9 TDRKH TEAD1 TEAD3 TEK TENT5A TERF2 TES TEX11 TEX14 TEX15 TEX30 TFAP2C TFDP3 TFEC TFPI2 TFPT TGFA TGFB2 TGFBR1 TGFBR2 TGIF1 TGM2 TGM4 THAP10 THAP2 THBS2 THEM6 THSD4 THY1 TIAM1 TIGAR TIGD7 TIMP1 TIMP4 TJP2 TKTL1 TLE4 TLNRD1 TLR2 TLR4 TM7SF2 TM7SF3 TMC5 TMC6 TMC7 TMCC3 TMEFF2 TMEM139 TMEM144 TMEM147 TMEM156 TMEM158 TMEM184B TMEM200B TMEM201 TMEM204 TMEM205 TMEM220 TMEM270 TMEM40 TMEM45A TMEM50B TMEM51 TMEM67 TMEM68 TMEM74 TMEM88 TMEM91 TMTC3 TMX3 TNFAIP3 TNFAIP8 TNFRSF10A TNFRSF10C TNFRSF11A TNFRSF1B TNFRSF21 TNFSF9 TNIP1 TNNC2 TNRC18 TONSL TOP1 TOR1B TOX2 TP53I3 TP53INP1 TP63 TPBG TPD52 TRAF5 TRAK1 TREM2 TRIAP1 TRIB2 TRIM2 TRIM3 TRIM36 TRIM39 TRIM43 TRIM48 TRIM49 TRIM50 TRIM51 TRIM55 TRIM8 TRIML2 TRMT6 TRPC4 TSC22D1 TSGA10 TSLP TSPAN1 TSPAN12 TSPAN13 TSPAN14 TSPAN15 TSPAN2 TSPAN5 TSPAN6 TSPYL5 TSPYL6 TST TTC39A TUB TUBA3D TUBB2A TUBB2B TUFT1 TUSC2 TXK TXLNA TYRP1 UAP1 UBA6 UBALD2 UBASH3B UBR4 UBR5 UBTD1 UBXN8 UCHL1 UCHL3 UCK2 UCP2 UGCG UHRF1 ULBP2 ULK4 UNC13A UNC5B UNC80 UNG UPP1 USP15 USP36 USP48 UTS2 VAMP2 VAMP5 VCAN VDR VMP1 VPS8 VWCE WDHD1 WDR33 WDR72 WDR76 WFDC2 WFS1 WNT5A WTIP WWC1 WWTR1 XDH XG XK XPC YEATS2 YJEFN3 YKT6 YPEL3 ZBTB11 ZBTB24 ZBTB5 ZC3H12C ZC3HAV1 ZCCHC10 ZCCHC3 ZDHHC11 ZDHHC2 ZDHHC23 ZFAND2A ZFAND6 ZFP42 ZFP64 ZFP69B ZFYVE16 ZFYVE28 ZGRF1 ZIC2 ZIK1 ZKSCAN7 ZMAT1 ZNF10 ZNF101 ZNF114 ZNF132 ZNF143 ZNF165 ZNF195 ZNF22 ZNF226 ZNF274 ZNF335 ZNF341 ZNF365 ZNF432 ZNF473 ZNF488 ZNF559 ZNF565 ZNF672 ZNF696 ZNF750 ZNF764 ZNF79 ZNF804A ZNF823 ZNF846 ZNRF2 ZSCAN4
Column: 13148_2015_138_MOESM1_ESM.xlsx-MCF12A_UP-Gene_symbol

Paper: PMC4587865 (part 3 of 5)
